Paper: PMC11240682
Gene lists read by software from the paper's tables and supplementary files (Rummagene). Names were converted to human gene symbols, whatever the organism studied; row order is not kept.

Column: cells-13-01157.nxml-Table_1-PRRs
Genes (8): TLR2, IFIH1, STING1, CD209, TLR9, NLRP3, TLR4, RIGI
